Paper: PMC8001535
Gene lists read by software from the paper's tables and supplementary files (Rummagene). Names were converted to human gene symbols, whatever the organism studied; row order is not kept.

Column: jpm-11-00194.nxml--Gene_ID
Caption: the pregnane X receptor (PXR) [33], and the RAR-related orphan receptor α (RORα) [34] (**Table 3**)  The nuclear receptors associated with Sult1e1 regulationNR3A1NR3C1NR1C1Smooth muscle cellNR1C3NR1H2, H3NR1H4HumanNR1I2MouseNR1I3NR2A1NR1F1
Genes (9): RORA PPARG ESR1 NR1I2 NR1H4 PPARA HNF4A NR1I3 NR3C1
